Paper: PMC11688280
Gene lists read by software from the paper's tables and supplementary files (Rummagene). Names were converted to human gene symbols, whatever the organism studied; row order is not kept.

Column: Table1.xlsx-Supplementary_Table_1-Unnamed_1
Genes (568): AATF ABL1 ACAA2 ACKR3 ACVR1 ACVR1B ADORA1 AEN AGT AGTR2 AIFM1 AKT1 ANXA6 APAF1 APPL1 AR ARHGEF2 ARL6IP5 ARMC10 ARRB2 ASAH2 ATF3 ATF4 ATM ATP2A1 ATP2A3 ATP5IF1 AVP BAD BAG3 BAG5 BAG6 BAK1 BAX BBC3 BCAP31 BCL10 BCL2 BCL2A1 BCL2L1 BCL2L10 BCL2L11 BCL2L12 BCL2L14 BCL2L2 BCL3 BCLAF1 BDKRB2 BDNF BECN1 BID BIK BIRC6 BLOC1S2 BMF BMP4 BMP5 BMPR1B BNIP3 BNIP3L BOK BRCA1 BRCA2 BRSK2 BTK CAAP1 CASP1 CASP10 CASP12 CASP2 CASP3 CASP4 CASP5 CASP8 CASP8AP2 CASP9 CAV1 CCAR2 CCK CD14 CD24 CD27 CD28 CD38 CD3E CD44 CD5 CD70 CD74 CDIP1 CDKN1A CDKN2D CEBPB CFLAR CHAC1 CHCHD10 CHEK2 CIB1 CIDEB CLU COA8 COL2A1 CRADD CREB3 CREB3L1 CRH CRIP1 CSF2 CSNK2A1 CSNK2A2 CTH CTNNA1 CTSC CTTN CUL1 CUL2 CUL3 CUL4A CUL5 CX3CL1 CX3CR1 CXCL12 CYLD CYP1B1 DAB2IP DAP DAP3 DAPK1 DAPK2 DAPK3 DAPL1 DAXX DBH DCC DDIAS DDIT3 DDIT4 DDX3X DDX47 DDX5 DEDD DEDD2 DELE1 DEPTOR DIABLO DIDO1 DNAJA1 DNAJC10 DNM1L DPF2 DYRK2 E2F1 E2F2 EDA2R EIF2AK3 ELL3 ENO1 EP300 EPHA2 EPO ERBB3 ERCC6 ERN1 ERN2 ERO1A ERP29 EYA1 EYA2 EYA3 EYA4 FADD FAF1 FAIM FAIM2 FAM162A FAS FASLG FASTK FBH1 FBXW7 FEM1B FGA FGB FGF10 FGFR1 FGFR3 FGG FHIT FIGNL1 FIS1 FNIP2 FSTL1 FXN FYN FZD9 G0S2 GABARAP GATA1 GATA4 GCLM GDNF GFRAL GGCT GHITM GNAI2 GNAI3 GPER1 GPX1 GRINA GSDME GSK3A GSK3B GSKIP GSTP1 GZMB HDAC1 HERPUD1 HGF HIC1 HIF1A HINT1 HIP1 HIP1R HIPK1 HIPK2 HMGB2 HMOX1 HNRNPK HRAS HRK HSPA1A HSPA1B HSPB1 HTRA2 HTT HYAL2 HYOU1 ICAM1 IFI16 IFI27 IFI27L1 IFI27L2 IFI6 IFNB1 IFNG IGF1 IKBKE IL12A IL19 IL1A IL1B IL2 IL20RA IL33 IL4 IL6R IL7 INCA1 ING2 ING5 INHBA INHBB INS ITGA6 ITGAM ITGAV ITM2C ITPR1 ITPRIP IVNS1ABP JAK2 JMY JUN KDM1A KITLG KRT18 KRT8 LCK LGALS12 LGALS3 LRRK2 LTBR LY96 MADD MAEL MAGEA3 MAP2K5 MAP3K5 MAPK7 MAPK8 MAPK8IP1 MAPK8IP2 MAPK9 MARCHF7 MAZ MCL1 MDM2 MELK MFF MIF MKNK2 MLH1 MLLT11 MMP9 MNT MOAP1 MPV17L MSH2 MSH6 MSX1 MUC1 MUL1 MYBBP1A NACC2 NANOS3 NBN NCK1 NCK2 NDUFA13 NDUFS3 NFATC4 NFE2L2 NGF NGFR NHERF1 NKX3-1 NLE1 NME5 NMT1 NOC2L NOG NOL3 NONO NOS3 NOX1 NR4A2 NUPR1 OPA1 P2RX4 P2RX7 P4HB PAK2 PAK5 PARK7 PARP1 PARP2 PAWR PCGF2 PDCD10 PDCD5 PDCD6 PDIA3 PDK1 PDK2 PDPK1 PDX1 PEA15 PELI3 PERP PF4 PHIP PHLDA3 PIAS4 PIDD1 PIH1D1 PIK3R1 PINK1 PLAGL2 PLAUR PLEKHF1 PLSCR3 PMAIP1 PML POLB POU4F1 POU4F2 PPARD PPIA PPIF PPM1F PPP1CA PPP1R13B PPP1R15A PPP2R1B PPP3CC PPP3R1 PRDX2 PRELID1 PRKCA PRKCD PRKDC PRKN PRKRA PRODH PSEN1 PSMD10 PSME3 PTEN PTGIS PTH PTPMT1 PTPN1 PTPN2 PTPRC PTTG1IP PYCARD QARS1 RACK1 RAF1 RB1 RB1CC1 RBCK1 RELA RET RFFL RHOT1 RHOT2 RIPK1 RIPK3 RNF183 RNF186 RNF34 RNF41 RPL11 RPL26 RPS27L RPS3 RPS6KB1 RPS7 RRP8 RTKN2 RTL10 S100A8 S100A9 SCG2 SCN2A SCRT2 SELENOK SELENOS SENP1 SEPTIN4 SERINC3 SERPINE1 SFN SFPQ SFRP1 SFRP2 SGMS1 SGPL1 SGPP1 SH3RF1 SHH SHISA5 SIAH1 SIAH2 SIRT1 SIVA1 SKIL SLC25A5 SLC35F6 SMAD3 SNAI1 SNAI2 SNW1 SOD1 SOD2 SORT1 SP100 SRC SRPX SST SSTR3 STK11 STK24 STK25 STK3 STK4 STRADB STX4 STYXL1 SYVN1 TAF9 TAF9B TCF7L2 TERT TFDP1 TFDP2 TFPT TGFB1 TGFB2 TGFBR1 THBS1 TICAM1 TICAM2 TIMM50 TIMP3 TLR3 TLR4 TM2D1 TMBIM1 TMBIM6 TMC8 TMEM102 TMEM109 TMEM117 TMEM14A TMEM161A TNF TNFAIP3 TNFRSF10A TNFRSF10B TNFRSF10C TNFRSF12A TNFRSF1A TNFRSF1B TNFRSF25 TNFSF10 TNFSF12 TOPORS TP53 TP53BP2 TP63 TP73 TPD52L1 TPT1 TRADD TRAF1 TRAF2 TRAF7 TRAP1 TRIAP1 TRIB3 TRIM32 TRIM39 TXNDC12 TYROBP UACA UBB UBE2K UBE4B UBQLN1 UMOD UNC5B URI1 USP28 USP47 VDAC2 VNN1 WDR35 WNT4 WWOX XBP1 YAP1 YBX3 YWHAB YWHAE YWHAG YWHAH YWHAQ YWHAZ ZC3HC1 ZDHHC3 ZMYND11 ZNF205 ZNF385A ZNF385B ZNF622 ZSWIM2

Column: Table1.xlsx-Supplementary_Table_1-Unnamed_2
Genes (51): AIM2 BAK1 BAX CASP1 CASP3 CASP4 CASP5 CASP6 CASP8 CASP9 CHMP2A CHMP2B CHMP3 CHMP4A CHMP4B CHMP4C CHMP6 CHMP7 CYCS ELANE GPX4 GSDMA GSDMB GSDMC GSDMD GSDME GZMB HMGB1 IL18 IL1A IL1B IL6 IRF1 IRF2 NLRC4 NLRP1 NLRP2 NLRP3 NLRP6 NLRP7 NOD1 NOD2 PJVK PLCG1 PRKACA PYCARD SCAF11 TIRAP TNF TP53 TP63

Column: Table1.xlsx-Supplementary_Table_1-Unnamed_3
Genes (87): ABCC1 ACACA ACO1 ACSF2 ACSL1 ACSL3 ACSL4 ACSL5 ACSL6 AIFM2 AKR1C1 AKR1C2 AKR1C3 ALOX12 ALOX15 ALOX5 ATG5 ATG7 ATP5MC3 BACH1 CARS1 CBS CD44 CHAC1 CISD1 CP CRYAB CS CYBB DPP4 EMC2 FADS2 FANCD2 FDFT1 FTH1 FTL FTMT G6PD GCLC GCLM GLS2 GOT1 GPX4 GSS HMGCR HMOX1 HSBP1 HSPB1 IREB2 KEAP1 LPCAT3 MAP1LC3A MAP1LC3B MAP1LC3C MT1G NCOA4 NFE2L2 NFS1 NOX1 NQO1 OTUB1 PCBP1 PCBP2 PEBP1 PGD PHKG2 PRNP PROM2 PTGS2 RPL8 SAT1 SAT2 SLC11A2 SLC1A5 SLC39A14 SLC39A8 SLC3A2 SLC40A1 SLC7A11 SQLE STEAP3 TF TFRC TP53 VDAC2 VDAC3 ZEB1

Column: Table1.xlsx-Supplementary_Table_1-Unnamed_4
Genes (365): ABL1 ABL2 ACER2 ADRA1A ADRB2 AKT1 AMBRA1 ATF6 ATG101 ATG13 ATG14 ATG2A ATG2B ATG5 ATG7 ATM ATP13A2 ATP6V0A1 ATP6V0A2 ATP6V0B ATP6V0C ATP6V0D1 ATP6V0D2 ATP6V0E1 ATP6V0E2 ATP6V1A ATP6V1B1 ATP6V1B2 ATP6V1C1 ATP6V1C2 ATP6V1D ATP6V1E1 ATP6V1E2 ATP6V1G1 ATP6V1G2 ATP6V1H AUP1 BAD BAG3 BCL2 BCL2L11 BECN1 BMF BNIP3 BNIP3L BOK C9orf72 CALCOCO2 CAMKK2 CAPN1 CAPNS1 CASP1 CASP3 CDC37 CDK5 CDK5R1 CHMP4A CHMP4B CISD2 CLEC16A CLN3 CLU CPTP CSNK2A2 CTSA CTTN DAP DAPK1 DAPK2 DAPK3 DAPL1 DCN DDIT3 DDRGK1 DEPDC5 DEPP1 DHRSX DNM1L DRAM1 DRAM2 EEF1A1 EEF1A2 EIF2AK4 EIF4G1 EIF4G2 ELAPOR1 EP300 EPM2A ERCC4 ERN1 EXOC1 EXOC4 EXOC7 EXOC8 FBXL2 FBXO7 FBXW7 FEZ1 FEZ2 FLCN FOXK1 FOXK2 FOXO1 FOXO3 FTH1 FTL FYCO1 FZD5 GAPDH GATA4 GBA1 GFAP GNAI3 GOLGA2 GPR137 GPR137B GPSM1 GSK3A GSK3B HAX1 HDAC6 HERC1 HGF HIF1A HMGB1 HMOX1 HSP90AA1 HSPA8 HSPB1 HSPB8 HTR2B HTRA2 HTT HUWE1 IFI16 IFNG IKBKG IL10 IL10RA IL4 IRGM ITPR1 KAT5 KAT8 KDM4A KDR KEAP1 KIF25 KLHL22 KLHL3 LACRT LAMP1 LAMP2 LAMP3 LAMTOR1 LAMTOR2 LAMTOR3 LAMTOR4 LAMTOR5 LARP1 LEP LEPR LGALS8 LRRK2 LRSAM1 LZTS1 MAP1LC3A MAP1LC3B MAP1LC3C MAP3K7 MAPK15 MAPK3 MAPK8 MAPT MCL1 MEFV MET MFN2 MFSD8 MID2 MLST8 MT3 MTCL1 MTCL2 MTCL3 MTDH MTM1 MTMR3 MTMR4 MTMR8 MTMR9 MTOR NCOA4 NEDD4 NLRP6 NOD1 NOD2 NPC1 NPRL2 NRBP2 NUPR1 OPTN ORMDL3 OSBPL7 PAFAH1B2 PARK7 PHB2 PHF23 PIK3C2A PIK3C3 PIK3CA PIK3CB PIK3R2 PIM2 PINK1 PIP4K2A PIP4K2B PIP4K2C PJVK PLEKHF1 PLK2 PLK3 POLDIP2 PRKAA1 PRKAA2 PRKAB1 PRKAB2 PRKACA PRKAG1 PRKAG2 PRKAG3 PRKD1 PRKN PSAP PTPN22 PYCARD QSOX1 RAB39B RAB3GAP1 RAB3GAP2 RAB7A RAB8A RALB RASIP1 RB1CC1 RETREG1 RETREG3 RHEB RIPK2 RMC1 RNF152 RNF41 RNF5 ROCK1 RPTOR RRAGA RRAGB RRAGC RRAGD RUBCN RUFY4 SCFD1 SCOC SEC22B SESN1 SESN2 SESN3 SH3BP4 SH3GLB1 SIRT1 SIRT2 SLC38A9 SMCR8 SMG1 SNCA SNRNP70 SNX32 SNX5 SNX6 SPTLC1 SPTLC2 SQSTM1 SREBF1 SREBF2 STAT3 STBD1 STING1 STK11 STUB1 SUPT5H SVIP SYNPO2 TAB2 TAB3 TBC1D14 TBC1D25 TBK1 TEX264 TFEB TICAM1 TIGAR TLK2 TMEM150A TMEM150B TMEM150C TMEM39A TMEM39B TMEM59 TOMM7 TP53 TP53INP1 TP53INP2 TPCN1 TPCN2 TREM2 TRIB3 TRIM13 TRIM14 TRIM21 TRIM22 TRIM27 TRIM34 TRIM38 TRIM5 TRIM6 TRIM65 TRIM68 TRIM8 TRIML1 TRIML2 TSC1 TSC2 TSPO UBA5 UBQLN1 UBQLN2 UBQLN4 UCHL1 UFC1 UFL1 UFM1 ULK1 USP10 USP13 USP30 USP33 USP36 UVRAG VDAC1 VPS13C VPS13D VPS26A VPS26B VPS35 WAC WASHC1 WDFY3 WDR24 WDR41 WDR6 WDR81 WIPI2 ZC3H12A ZKSCAN3 ZMPSTE24

Column: Table1.xlsx-Supplementary_Table_1-Unnamed_5
Genes (94): AIFM1 ALOX15 BAX BCL2 BID BIRC2 BIRC3 CAMK2B CAPN1 CAPN2 CASP1 CASP8 CFLAR CHMP1A CHMP2A CHMP2B CHMP4A CHMP4B CHMP4C CHMP5 CHMP6 CHMP7 CYBB CYLD DNM1L EIF2AK2 FADD FAF1 FAS FASLG FTH1 FTL GLUD1 GLUD2 HMGB1 HSP90AA1 IFNAR1 IFNAR2 IFNB1 IFNG IFNGR1 IFNGR2 IL1A IL1B IL33 IRF9 JAK1 JAK2 JAK3 MAPK8 MLKL NLRP3 PARP1 PGAM5 PLA2G4A PPIA PPID PYCARD RBCK1 RIPK1 RIPK3 RNF31 SHARPIN SMPD1 SPATA2 SQSTM1 STAT1 STAT2 STAT3 STAT4 STAT5A STAT5B STAT6 TICAM1 TLR3 TLR4 TNF TNFAIP3 TNFRSF10A TNFRSF10B TNFRSF1A TNFSF10 TRADD TRAF2 TRAF5 TRPM7 TYK2 USP21 VDAC1 VDAC2 VDAC3 VPS4A XIAP ZBP1

Column: Table1.xlsx-Supplementary_Table_1-Unnamed_6
Genes (14): ATP7A ATP7B CDKN2A DLAT DLD FDX1 GCSH GLS LIAS LIPT1 MTF1 PDHA1 PDHB SLC31A1

Column: Table1.xlsx-Supplementary_Table_1-Unnamed_7
Genes (6): ADPRS AIFM1 HSPA1A MIF OGG1 RNF146

Column: Table1.xlsx-Supplementary_Table_1-Unnamed_8
Genes (12): ATG5 ATG7 BECN1 CDC42 CDH1 CTNNA1 CYBB MYH14 RHOA RNF146 RUBCN UVRAG

Column: Table1.xlsx-Supplementary_Table_1-Unnamed_9
Genes (7): CAMP ELANE MIA MMP1 MPO PADI4 SLC8A1

Column: Table1.xlsx-Supplementary_Table_1-Unnamed_10
Genes (219): ABCA2 ABCB9 ACP2 ACP5 ADGRE2 AGA AP1B1 AP1G1 AP1M1 AP1M2 AP1S1 AP1S2 AP1S3 AP3B1 AP3B2 AP3D1 AP3M1 AP3M2 AP3S1 AP3S2 AP4B1 AP4E1 AP4M1 AP4S1 ARF1 ARL8B ARSA ARSB ARSG ASAH1 ATP10B ATP13A2 ATP6AP1 ATP6V0A1 ATP6V0A2 ATP6V0A4 ATP6V0B ATP6V0C ATP6V0D1 ATP6V0D2 ATP6V1H BLK BLOC1S1 BLOC1S2 BORCS5 BORCS6 BTK CBL CD164 CD300A CD63 CD68 CD84 CHGA CLN3 CLN5 CLNK CLTA CLTB CLTC CLTCL1 CLU CPLX2 CTNS CTSA CTSB CTSC CTSD CTSE CTSF CTSG CTSH CTSK CTSL CTSO CTSS CTSV CTSW CTSZ DEF8 DNASE2 DNASE2B ENTPD4 FER FERRY3 FES FGR FLCN FOXF1 FTH1 FTL FUCA1 GAA GAB2 GALC GALNS GATA2 GBA1 GCC2 GGA1 GGA2 GGA3 GLA GLB1 GM2A GNPTAB GNPTG GNS GUSB HDAC6 HEXA HEXB HGS HGSNAT HMOX1 HPS6 HSPA8 HYAL1 IDS IDUA IGF2R IL13 IL13RA2 IL4 IL4R KIF1B KIT KXD1 LAMP1 LAMP2 LAMP3 LAMTOR1 LAPTM4A LAPTM4B LAPTM5 LAT LAT2 LGALS9 LGMN LIPA LRRK2 LYN M6PR MAN2B1 MANBA MAP1LC3A MAP6 MCOLN1 MFSD8 MILR1 MRGPRX2 MT3 MYH9 NAGA NAGLU NAGPA NAPSA NCOA4 NDEL1 NEDD4 NEU1 NPC1 NPC2 NR4A3 PDPK1 PIK3C3 PIK3CD PIK3CG PIP4K2A PIP4K2B PIP4P1 PLA2G15 PLA2G3 PLEKHM1 PLEKHM2 PPT1 PPT2 PSAP PSAPL1 PTGDR PTGDS RAB34 RAB3A RAB7A RAC2 RUBCNL S100A13 SCARB2 SGSH SLC11A1 SLC11A2 SLC17A5 SMPD1 SNAP23 SNAPIN SNX16 SNX4 SORL1 SORT1 SPAG9 SPHK2 SQSTM1 STXBP1 STXBP2 SUMF1 SYK SYTL4 TCIRG1 TFEB TMEM106B TPP1 TSLIG3A UNC13D VAMP7 VAMP8 VPS33A VPS33B VPS4A ZFYVE16

Column: Table1.xlsx-Supplementary_Table_1-Unnamed_11
Genes (6): CA9 CHUK IKBKB IKBKG NFKB1 RELA

Column: Table1.xlsx-Supplementary_Table_1-Unnamed_13
Genes (16): ACTB ACTN4 CAPZB CD2AP DECR1 DSTN FLNA FLNB INF2 IQGAP1 MYH10 MYH9 MYL6 PDLIM1 SLC7A11 TLN1

Column: Table1.xlsx-Supplementary_Table_1-Unnamed_14
Genes (34): AKT1 ANKRD13C BCL2 BMF BRMS1 CAV1 CEACAM5 CEACAM6 CHEK2 CRYBA1 DAPK2 E2F1 IKBKG ITGA5 ITGB1 MAP3K7 MCL1 MTOR MYBBP1A NOTCH1 NTRK2 PDK4 PIK3R3 PTK2 PTRH2 SIK1 SNAI2 SRC STK11 TFDP1 TLE1 TLE5 TSC2 ZNF304

Column: Table1.xlsx-Supplementary_Table_2-Supplementary_Table_2_PCD-related_differentially_expressed_genes_between_GC_and_normal_tissues
Genes (303): AATF ACSL4 ACSL5 ACTB ACTN4 AGT AKR1C1 AKR1C2 AP1M2 AP1S1 AP1S3 AP3M1 APAF1 ARMC10 ASAH1 ATG5 ATP10B ATP13A2 ATP6V1A ATP6V1C1 BAK1 BCL10 BCL2A1 BCL2L1 BCL2L12 BCL2L14 BCL2L2 BCL3 BCLAF1 BID BIK BNIP3 BRCA1 BRCA2 CA9 CASP1 CASP10 CASP2 CASP3 CASP8 CBS CD14 CD164 CD24 CD2AP CD38 CD3E CD44 CD5 CD70 CD74 CD84 CDC42 CDH1 CDKN2A CEACAM5 CEACAM6 CEBPB CHCHD10 CHEK2 CHGA CHMP4C CISD2 CLTC CLU COL2A1 CREB3L1 CRIP1 CRYAB CSNK2A1 CTSA CTSB CTSC CTSD CTSF CTSH CTSK CTSS CTSV CTSZ CYBB CYCS DDIAS DLAT DNAJC10 DPP4 DYRK2 E2F1 E2F2 EEF1A2 EIF2AK2 EIF4G2 ENO1 EPHA2 ERBB3 FADD FADS2 FANCD2 FGA FGG FIGNL1 FOXK1 FUCA1 FXN FZD5 G6PD GALC GAPDH GBA1 GCLM GGCT GLA GLB1 GM2A GNAI2 GNS GPER1 GPR137B GPSM1 GPX4 GRINA GSDMB GSK3A GSK3B GSKIP GSTP1 GZMB HIF1A HIP1 HMGB1 HMGB2 HMOX1 HSBP1 HSP90AA1 HSPB8 HYOU1 ICAM1 IFI27 IFI6 IFNAR1 IFNAR2 IFNGR2 IGF2R IKBKE IL18 IL33 IL7 INHBA IQGAP1 IRF1 ITGA6 ITGAV ITGB1 KIT KRT18 KRT8 LAMP2 LAMP3 LAPTM4B LAPTM5 LCK LGALS3 LGALS9 LGMN LIPA LY96 LYN MAGEA3 MAP1LC3C MAP6 MDM2 MELK MET MIA MIF MMP1 MMP9 MSH2 MSH6 MT1G MT3 MTDH MYH14 MYH9 NAGA NANOS3 NBN NCK1 NFATC4 NHERF1 NMT1 NOTCH1 NOX1 NRBP2 NUPR1 OPA1 OTUB1 PAFAH1B2 PAK2 PARP1 PAWR PDIA3 PDK4 PDLIM1 PDX1 PERP PGAM5 PIK3CB PIK3R2 PIM2 PLAGL2 PLAUR PMAIP1 PML PPIA PPP3R1 PPT1 PRELID1 PRKDC PSEN1 PSME3 PTPRC PTRH2 PYCARD RAB7A RAB8A RAC2 RB1 RFFL RIPK2 RNF186 RTKN2 SAT2 SCAF11 SERPINE1 SFN SFRP1 SFRP2 SGPL1 SH3BP4 SH3RF1 SHISA5 SKIL SLC1A5 SLC35F6 SLC39A8 SLC40A1 SMAD3 SNX5 SORL1 SPATA2 SPTLC2 SQLE SRPX SST STK24 STK3 STK4 SYK SYNPO2 TCF7L2 TFDP1 TFRC TGFB1 TIGAR TIRAP TLR3 TMBIM6 TMEM102 TMEM106B TMEM150B TNFAIP3 TNFRSF10A TNFRSF12A TNFSF10 TP53 TP73 TPD52L1 TPP1 TRAF2 TRAF7 TREM2 TRIB3 TRIM14 TXNDC12 TYROBP UBE2K UBQLN2 USP10 VAMP7 VDAC1 VNN1 VPS35 XIAP YWHAB YWHAE YWHAG YWHAH YWHAQ YWHAZ ZMPSTE24 ZNF385A ZNF385B

Column: Table1.xlsx-Supplementary_Table_3-Unnamed_6
Genes (425): A2M ACKR1 ACSL1 ACSL4 ACTA2 ACTG1 ACTG2 ADAMTS1 ADGRL4 ADH1C ADIRF AGR2 AIF1 AKR1B10 ALDH1A1 ALG13 ALOX5 ALOX5AP ANKRD28 ANXA1 ANXA10 APOA1 APOC1 APOD APOE AQP1 AREG ARHGDIB ATF3 BANK1 BCAM BCL2A1 BGN BLK BTG1 BTG2 C12orf75 C19orf33 C1QA C1QB C1QC C1R C1S C3 CA2 CALCRL CALD1 CAPG CAPN8 CAV1 CAVIN1 CAVIN3 CCDC80 CCL14 CCL2 CCL3 CCL3L1 CCL4 CCL5 CCN1 CCN2 CCR7 CD14 CD19 CD2 CD22 CD24 CD247 CD320 CD34 CD37 CD3D CD3E CD3G CD40 CD44 CD52 CD55 CD68 CD69 CD7 CD74 CD79A CD82 CD83 CD8A CD9 CD93 CFD CHGA CHGB CLDN18 CLDN3 CLDN4 CLDN5 CLEC2B CLU CNRIP1 COL15A1 COL18A1 COL1A1 COL1A2 COL3A1 COL4A1 COL4A2 COL6A1 COL6A2 COL6A3 CORO1A COX4I2 COXFA4L2 COXFA4L3 CPA3 CPE CREM CRIP2 CRYBA2 CSF1 CSRP1 CSRP2 CST3 CST7 CTSB CTSD CTSE CTSL CTSS CXCL12 CXCL14 CXCL17 CXCL2 CXCL3 CXCL8 CXCR4 CXCR5 CYSTM1 DCN DEPP1 DERL3 DPT DSTN DUSP5 EAF2 EFEMP1 EGFL7 EGR1 EGR3 EGR4 ELAPOR1 ELF3 ENG EPAS1 EPCAM ESAM EVL EZR FABP4 FABP5 FBLN1 FCER1G FCGR2A FCMR FEV FKBP11 FKBP1A FKBP2 FN1 FRZB FTH1 FTL FXYD3 FYB1 FYN G0S2 GALC GATA2 GC GHRL GKN1 GKN2 GLA GLUL GNG11 GNG2 GPR183 GPX2 GPX3 GSN GZMA GZMB GZMH GZMK HCST HDC HEPACAM2 HERPUD1 HLA-DMA HLA-DPA1 HLA-DPB1 HLA-DQA1 HLA-DQB1 HLA-DRA HLA-DRB1 HLA-DRB5 HPGD HPGDS HSP90B1 HSPG2 HYAL2 ID3 IER2 IFI27 IFI30 IFITM3 IGFBP2 IGFBP3 IGFBP4 IGFBP5 IGFBP7 IGLL5 IL17RB IL1B IL1RN IL32 IL33R IL7R IRF8 JCHAIN JSRP1 JUN KCTD12 KIT KLRB1 KRT18 KRT19 KRT8 LAPTM4A LAPTM5 LCK LCN2 LEPROTL1 LGALS1 LGALS4 LHFPL6 LIMD2 LIPF LMNA LTB LTC4S LUM LY9 LYN LYZ MAOB MAP1B MARCKSL1 MCAM MDK MEF2C MFAP4 MFGE8 MGP MMP2 MS4A1 MS4A2 MS4A6A MS4A7 MS4A8 MSMB MT1E MT1G MT1X MT2A MUC1 MUC5AC MUC6 MUCL3 MYH11 MYL9 MYLK MZB1 NCF1 NFKBID NFKBIZ NHERF2 NKG7 NNMT NOTCH3 NPC2 NPDC1 NQO1 NR4A2 NSMCE1 PCOLCE PCSK1N PDGFRA PDGFRB PECAM1 PGA3 PGC PHGR1 PIGR PIM2 PLAC9 PLAT PLAUR PLVAP POSTN POU2AF1 POU2F2 PPP1R14A PRDX4 PRF1 PRSS23 PSAP PSCA PTGS1 PTGS2 PTPRC PTPRCAP RAC2 RALGPS2 RAMP2 RAMP3 RARRES2 RASD1 REG1A REG4 REL RGCC RGS13 RGS5 RHEX RHOB RHOH RUBCNL S100A4 S100A6 S100A8 S100A9 S100P SARAF SAT1 SCG3 SCG5 SCGN SDC1 SEC11C SELENOP SERPINA1 SERPINE1 SERPINF1 SERPING1 SFN SFRP2 SGK1 SH2D2A SLC18A2 SLC2A3 SLCO2A1 SMIM14 SMIM22 SNX2 SOD2 SOD3 SPAG4 SPARC SPARCL1 SPCS1 SPI1 SPIB SPINK1 SPINK2 SPINT2 SPOCK2 SPON2 SPRY1 SRGN SSR3 SSR4 STK17B SWAP70 SYNGR2 SYTL3 TAGLN TCF4 TENT5A TENT5C TFF1 TFF2 TFF3 THY1 TIMP1 TINAGL1 TM4SF1 TM4SF5 TMEM176A TMEM176B TNFAIP3 TNFRSF17 TPM1 TPM2 TPSAB1 TPSB2 TPSD1 TSPAN8 TTR TUBA1A TUBA4A TXNDC11 TXNDC5 TYROBP UBE2J1 VCAN VIM VPREB3 VSIG2 VWA1 VWA5A VWF WFDC1 WFDC2 XBP1 YPEL5 ZFP36L2
